Paper: PMC7877642
Gene lists read by software from the paper's tables and supplementary files (Rummagene). Names were converted to human gene symbols, whatever the organism studied; row order is not kept.

Column: pone.0247076.s003.xlsx-Protein_vs_Empty-Unnamed_3
Caption: differentially expressed (p < 0.01) between protein versus cellulose, and lipid versus cellulose respectively (**S1 Table**)  Differential gene expression analysis between treatment groups.(XLSX)  Click here for additional data file
Genes (405): SUGT1 NEK8 RHOU MRC1 ITPK1 UCHL1 EMC7 MRC2 NPPC BDP1 KRT8 FREM1 TLK2 CASC3 GMEB1 PIBF1 BLK TAPBPL MMP9 TGM1 LCK PIK3R6 NFATC2 TRIO GPRC5C LRRC18 STAG2 TUBA4A HIPK1 ADAM23 ADD2 CDC20 GRAP CCDC88A CPEB3 BCL11B DPYD S100A4 FETUB CTCF RGS11 ELL2 PSMB7 ITIH3 EMILIN2 KRT18 SLC6A8 RAPH1 SLC12A4 RPLP2 CSDC2 PHYHD1 TMEM60 PGD DPF3 C4B CD163 AGO1 KIRREL1 SYTL1 GCKR ADD3 SLC25A25 TLE4 SCAF4 CD59 SPP1 BTF3L4 NID2 SCMH1 SERPINE1 CCL4L1 DPYSL5 KDM3B IGSF3 EGR2 CYTH4 TNIK AFAP1L2 NLRC3 ZBTB10 TMEM134 NPR2 SLAMF9 POLR2B PRSS1 KPNA6 VWA7 MMP25 CRTAM BCL11A ZBTB4 PRRG1 MGLL PITPNM2 MUC2 GLRX3 CAMK1 SORT1 CBX4 TPRKB JDP2 DSE ETS1 CSNK1G2 PIGF MTA2 PTGS1 GTF2E1 PTS PMP2 SEMA5B TOX2 RSF1 TRIM66 PTGFR IL12RB2 PTPN1 PSD3 ANGPT1 PHF8 DLL1 CYFIP2 CAV1 SYTL4 CXCL10 CPEB4 ZNF827 RNF5 ID1 LMX1B F8 HS3ST6 INPP4B COASY SELE LCP2 UBE3A DTX1 SLC12A8 CD3E PRSS54 ABCG2 NTNG2 AICDA COMMD6 RNF212 HPX GREM1 SHE SLC24A3 SVEP1 NPB WNK1 GRAMD2A NACC1 RELN CNTLN EEIG2 YJU2B NKX2-3 LRP2 FSCB PLA2G12A DUSP2 STARD10 CXCL8 CALCB VWF ARHGEF1 KMT2A PAICS KLHDC1 XPNPEP3 C1QTNF5 MICAL1 ACAP1 ALPL KIF13A LRP10 ELAPOR1 SLC11A1 CDK5RAP2 GLI3 MYADM MTIF2 ATRNL1 NR4A3 ELF1 EGR3 ZSWIM5 ANGPTL1 CHIC2 CAPN3 MOGAT1 TPPP3 DHPS ETV4 CEACAM5 CIDEC SOX7 PVR SH2D3C CDK5 SLC35B2 SLC9A3 LTF ANXA2 FILIP1 ARHGAP35 NLRC5 CCN1 RASGRP1 IRF4 RAPGEF6 RTN1 PHETA1 VAV3 BPNT1 PRDX6 CEP128 AFF4 PPFIBP2 CAPN14 ASCC3 ELOF1 CD58 SLC51A CD274 BCL6 LGALS14 SGMS2 DSG3 PKP1 WDR35 STARD13 LMBR1 SP2 USP15 DYNC1I2 HMCN1 EHD2 PAMR1 PTN S1PR4 ORMDL2 NT5DC2 INPPL1 CYSLTR1 CLU SNRNP25 SRMS CST3 CHRDL2 ECE1 DYNLT5 ZNF512B TRIM21 SLC25A30 SCG2 SEMA7A ERF MBNL1 STK38L FBP1 SLCO2A1 CRBN RPS6KA4 MINK1 CNOT4 SPRY2 PDZD2 MGAT5 UQCRH ZNF385A SLC26A5 CYP27A1 ACSL6 FBXW7 PLVAP DOK2 VEGFC SLC60A1 RGCC LAMB3 ELAVL1 KRT17 CNTFR LBH MS4A6A UBE2K KIF21B ITGB3 TNFRSF12A FSTL3 RLF FYCO1 SRI PIK3CD UNKL RPS6KA1 CXCR5 CZIB CREB5 UNC79 PITPNC1 PEBP4 TCIM NFIX MCOLN2 TNF UCK2 NR4A1 LIMA1 ZNF236 CHST13 STAB1 MTX3 AKR1D1 TMEM106B CHRM1 FGL2 AFF3 CCS MAP4K1 NEURL3 ZBTB18 RNF126 PLAC8L1 ARHGAP29 CDK6 ZHX1 FNIP1 PAX5 CHMP3 NKX6-2 AXIN1 SAMD5 KCNK1 WDR46 LAMC1 TTC39A MLLT6 PTGDS PLPP3 DOCK10 TRPC6 ST8SIA1 RFTN1 CPXM1 TMEM43 HIC1 TBC1D10B THUMPD2 SEPTIN11 CRACR2A PENK IGF2BP2 DNM1L BPI MXRA5 DZIP1 HYAL2 GALM MEF2C RGS16 ARRDC3 SH3BGRL2 NPR1 LPL CCL2 CRYZ CDC42SE2 SOCS5 BDKRB2 CD79A RASSF5 LIFR EMP2 IKZF4 CXCR1 CCNDBP1 TNFRSF6B EFEMP2 EGFL7 TIAM1 RASEF INHBA SLC15A2 LSP1 MCUB CCDC186 TRIM35 IDO2 ADAMTS8 GRM6 HDGFL3 TSKU UNC13A RRP15 ANGPTL6 CMKLR2 ALOXE3 ARHGAP26 LIN52

Column: pone.0247076.s003.xlsx-Lipid_vs_Cellulose-Gene_name
Genes (758): CXCL14 TMEM86B ABCA1 FOXK2 DDX39B TIMM10 ALDH18A1 TAFA3 CTSB FGD6 SNX16 SSX2IP STX3 EIF3E TAOK1 GJB7 YBX1 SLC5A7 ACVR1C RBM48 SGSM1 AIMP2 RPL24 DDX56 EEIG2 ANXA13 TFPT BTBD2 TTBK2 GPR65 TPD52L2 CPO SGMS2 MUSK ATP6AP1 CCDC59 TRPM6 RNF139 MAGI2 RPL26 HYAL2 SEC61B LAMTOR5 DZIP1 ITIH3 GPR155 OTOA LARP1 IVNS1ABP EIF4EBP3 TAF1A RPS26 CRACR2A WAPL PCK2 PREPL VWC2 TMEM39A SRPK3 SIVA1 WDR74 ZUP1 FRK CBX1 ADI1 AIMP1 CACTIN FRZB SMURF2 PEDS1 BPI CCPG1 MUC2 LGALS14 F2R GTF3A TBL3 BDH1 RPS25 AASS ABHD1 LDHD RPS11 WDR53 FXR2 CBS RNF186 SERPINA9 LVRN RPS18 OAT RPS5 UTP3 NOP16 TMCC1 ABCG8 COL6A2 EDAR ZNRD2 NANP CNOT7 SLC5A3 RPF1 ARL4A RAPGEF4 STX19 CELF3 ADAMTS17 AOX1 SLC39A14 TNIP1 SCNM1 HARBI1 ACP2 ZNHIT3 AUH MRPL12 ABCG5 NCOA7 AQP11 CHPT1 SCAF4 RPS28 PRSS1 PWP2 MR1 CNNM2 RAB14 ZC3H4 TRMO NAPRT GPR137C RPS14 SLC6A4 CYP2J2 ACE IPO5 CBR4 RSL24D1 ALG12 KRT18 SACK1H RPLP0 MALSU1 PRMT3 CCT4 SEC61A1 PNPT1 CREB5 ANKRD33B CXCR4 ZNF281 AP4B1 SLC35A4 RPL18 TAF3 ABCB11 PHF6 ZFP64 AS3MT RPL12 CLDN15 HYI FAF1 MAT2A SKIC8 RANBP10 PAWR KYAT1 SPIRE1 ADM CBX4 SLC39A10 ELAPOR1 IL1B CCT3 RRS1 ACBD5 SNX29 CCDC149 GOSR1 SLC10A2 PTP4A2 ARRB1 WTIP GPR143 FBP1 KLRD1 SPAG1 OXLD1 CD38 MRM2 ESF1 CCK LPL PEAR1 GRIPAP1 MTRF1L CANT1 SNCG MAK16 CCT8 H1-0 ATOSA PTRHD1 SPP1 LCAT NKAP F13A1 IER3IP1 PLA2G15 NHP2 RHOH ANAPC1 KLB SLC10A1 PSME4 TLNRD1 RPL10A LDB1 ELP2 ANO10 UFL1 KCNJ15 GXYLT1 OGFOD2 GTF2B NUP85 CCND1 BDKRB2 SIGLEC1 G6PC1 GPRC6A ACOX3 MCM6 TMEM79 SLC38A4 ORC5 ABAT CIDEB FMN1 MLPH SIDT2 RPL38 ALOXE3 SCN2A ELL SV2A ANO9 MGAM2 HIC2 IFIT1 RNASEH2C HRAS DPP6 SIRT7 SLC25A5 MOK NLRC3 EEF1AKMT4 GUCY2C AVPR2 UPF3B RECK TMEM53 SLC23A1 CMTM4 SMIM20 CCT5 BET1L LIPA IDS G3BP1 SEC22A CTSA BEST4 ABI3BP CD209 RPL4 RASEF CA1 TBX1 MANBA MXI1 SOCS3 LACTB SLC6A3 IKZF5 MAPK10 CRCP GCNT4 ERLIN1 UGT2B10 NT5E RGS2 EWSR1 ABCE1 SLC15A2 CTTNBP2NL WDR18 DDHD1 NTMT1 LTF PDYN UCKL1 ACP6 ACOT11 UQCRH MKRN2OS CWF19L2 KIFC2 RPL3 TMEM184C NAXD SPRY4 TIMCC PDE3B MRC1 MMP25 TMEM185A HDAC8 RPP14 KAZN PSMB7 SLC29A1 SAMTOR SLC47A1 ETV5 WDCP FIBIN NUDC PTPRD MEP1B CNOT9 KBTBD11 NACC1 SLK CPEB3 CERT1 RAB15 KLHL4 MPP1 VMP1 NLRP2 C2CD4A ARID2 MTIF2 IQCJ-SCHIP1 UBTD2 CCND2 BICD2 CNDP2 MAGEC2 PHYKPL PIR SGK2 LPIN2 CYP27A1 PATZ1 KLF17 ARHGAP18 FBXW9 VWF TRAF7 CD200 B3GNT7 DYNC1I2 SNRK BAAT FOXO3 RUFY2 SLC1A3 PDE8A SLC13A5 CHRM3 HIF3A RPSA FGFR1 SLC60A1 TARS3 KDSR SEMA4A DDX54 MBNL2 AKAP7 RPLP2 COG1 RPS12 FASTKD1 MST1 GRAMD1C EXOC6 RAB27A SNRNP48 TIAM2 NOC2L CXCR1 SOX5 ATP2A2 ACOX1 AMD1 ODAD4 NT5DC1 NTNG1 HAMP RPL32 SYT5 CD274 PFAS ADCYAP1 SLC11A2 FAM53C CA4 VEGFD AP5S1 MYT1 MRPS18C SLC15A1 XIAP SAR1A BCR NUDT13 LLGL1 RPP38 RNF148 HCAR2 ZHX3 ERLEC1 SAT2 DEGS1 USP46 HINFP ALDH3B1 KLC1 GART AMOTL2 CENPO LAMP1 SLC46A1 RPL10 PPP1R14A PENK DKC1 RPL39 CCL20 SLC4A7 TRIM35 SYPL2 TMEM222 RTCB CLOCK TMEFF1 DDX49 ITPRID1 LSM14A TAS1R1 MAT1A KRT17 SLC38A2 AKAP12 GIMAP5 FBXL20 SAG ERGIC2 SUMO1 CHDH PUS3 RPL36 RPS16 PTPN3 ORC4 SLC4A4 HSD17B14 KLHL15 ABCD2 TTLL10 SMURF1 PABPC4 GIMAP8 RPL13 FAU GPR84 ACOT7 SLC41A2 FUBP1 TALDO1 NPPC GTSF1 HSPA2 FGF22 UBL3 SNRNP27 FXYD1 HDAC10 DAW1 ATP13A2 SLC9B2 NUCLEOLIN CYP4V2 KCNE4 ADRA1B FZD4 SLC7A2 SLC4A10 TMPRSS15 GEMIN6 SGPP1 SLC35D4 MYO15B STS LCT GRAMD4 SAMHD1 GRWD1 RPS27 DUSP1 HVCN1 EIPR1 ALKBH3 CHRD SMARCA4 URM1 HSP90AB1 GPRC5C SH3BP5L BTF3L4 TMED1 LGALS3BP MNMIP1 DUSP5 RAB20 MTHFS UBE2D2 DOHH RPL31 PACSIN3 MTCH1 SULT6B1 FA2H SLIT3 SLC2A12 NFIC VPS37D SLC12A8 GDF5 CDCA7 MYLIP MYCT1 KIF26B TPBG MEMO1 JAG2 ASTN1 GBA1 UBAP2 KCNIP1 ARHGEF16 TUBGCP4 CPEB4 DPH5 GPAM SMOX NIPA2 TKTL2 B4GALNT1 MGRN1 FUT7 RPL5 DDO RAB5C IL24 IQSEC1 FBXO31 RNF103 CDHR5 GNG10 SOCS7 ACSS1 LRRC75A ACADM HKDC1 NPM3 RRP12 SCARA3 SIKE1 FPR1 CRELD2 DGKZ EEF1B2 LAMA3 IMPA1 EEPD1 GAB1 FBXL22 RPS6KA1 RNF19B DTWD1 BMP1 NAV1 OGDHL CCN1 AHCY NUDT19 FOXA3 MFSD8 PLA2G7 CERS3 DPY30 MPP7 RPS20 EIF6 CHD1L ACSF2 LPAR2 FAM111A RPS3 WFDC1 SRSF6 RFX7 CDC20 TMEM135 SLC1A6 CADM4 GCKR TSC22D1 RPLP1 KEAP1 C1QBP REG1A POMGNT1 MGAT5 FABP6 CCKAR CCP110 RPS19 DES PPRC1 TARDBP TESK1 YTHDF1 TSR1 TNFSF10 AP3M2 FAM110C PPT2 PAICS MME SEPHS2 TTYH3 NPB SYTL1 MTHFR LPAR3 SLC5A11 FOXD3 NYAP1 PIPOX SNRNP25 RDH12 CLNS1A DNPEP ALPL TC2N STX2 AK2 SEMA6D RABGEF1 KLF11 TGIF1 NAALAD2 RPS6 UBE2M LPIN1 TESC TXNRD3 HSPD1 HSP90AA1 IRF2 ERC2 JOSD1 TFAP4 SRP19 BTF3 TBL1XR1 MARCHF7 GOLGA7 ENGASE MRPL39 HTATIP2 STK24 ELF2 SCG2 MMP9 AKR1D1 TNIK LRRC1 ABCD4 TTI2 DCUN1D4 DNAJC2 TTC38 CSNK1G2 SCN8A ITGB4 KLF15 TRIM25 ARL8A SDCBP IP6K2 DMXL1 VANGL2 TOM1 FBL IL11 ZNF385A ZNF341 ANGPTL6 YY1 ANPEP ZNF395 PHLPP1 GCDH MTERF2 RILPL2 MAP3K13 SUSD6 IFRD2 NAA15 POLR1A HES1 CUTC TTC36 DDX21 RPL17 BCAS3 GALNT8 OCLN SIRT4 CRACD FER1L6 IMPDH2 PSME3IP1 GJD3 CHIC2 NTNG2 EFNA5 MMP20 AMPD2 LDB2 PPID POLR1B SPAG7 SPARC SPDEF GPR174 IGFBP1 RPL37 UPP1

Column: pone.0247076.s003.xlsx-Lipid_vs_Empty-Unnamed_2
Genes (348): MMP9 COX18 EPDR1 NID2 ARRDC3 PDZD2 IER3IP1 TANC2 ARFGEF2 DNM1L RAB24 LAMB3 TBX1 CIDEB SLC60A1 DENND2B RAB27A ATP6AP1 FKTN ELK4 SLC25A1 RLF HARBI1 DZIP1 CDC42EP3 FZD4 CDC23 CST3 ATP6V1B2 IER5L BICRA IQCJ-SCHIP1 TMEM134 TTPAL ANGPTL6 DOK2 BMPR1B SEMA6D YES1 FAM234A LARP1 GJB4 DYNC1I2 LDHD E2F3 LLGL1 CAPN3 EGFL7 LPL GNAI1 SLC2A10 FBXW7 FER1L6 RPS6KA4 F8 GPSM2 TMEM106A MNT NIPAL2 PLEKHG4 HDAC7 CBR1 SGCB SLC12A8 HIGD2A ACSS3 KRT18 ACVRL1 SLC39A11 TARBP2 MYOZ2 SMIM20 TRIM66 CDC42SE2 CD58 TUBB6 CD274 CAMKMT CANT1 KRT17 AICDA VWF SYTL1 MYCBP HDGFL3 MME LRFN1 YJU2B PITPNC1 EMILIN2 C19orf25 MTX3 HACD1 AGAP3 PSPC1 FOXD3 SLK KRT8 AFAP1L2 C1QTNF7 POMGNT1 SYDE1 RYR2 MST1 IMPA1 CXCR1 EEIG2 ENO1 RNF212 TMEFF1 PRDX1 HDGFL2 TTC39A MYOF DGKE SLC18A3 DNAAF2 MAGI2 LGR5 TAF3 PGD AMH SAMTOR CA1 PARP14 TM4SF4 CNTFR UBE2K CYCS ITIH3 FBXW4 IDS P4HA2 PARVB CENATAC CD200 GSTO2 TYMP ELF2 MMP20 SEMA5B ACVR1C EPS8 SOCS5 C1QTNF2 IGFBP3 BCL11A GXYLT1 CBX4 SPEF2 FTL HERPUD2 VWC2 MCOLN3 HVCN1 P3H1 TIMELESS CCN1 SCAF4 FCGR2A PDZRN4 CEP152 TMEM184C SELENOF MICAL3 PRSS54 NT5E DNASE2B B3GNT3 MRGBP ITGB3 CERS3 RILPL1 SGMS2 NXPE3 MLPH TTC28 APOF TLE4 MMP25 TRIM35 ALPL ANKRD33B FBP1 TGM1 UNC13C CCDC149 HPGD SPPL2B NTNG2 INAFM2 KIFC3 PEBP4 FPR1 CD38 SOX7 SUGT1 CXCL8 CCNDBP1 PAICS DESI1 ACOX1 ETV1 IFIT1 ELL2 SLC35F3 OR14A16 MR1 CRISPLD2 CRBN FBP2 FBLN1 MAP2K7 PRSS27 PROM2 SLC6A8 DPYSL5 PENK CHST13 CEP72 SCG2 AIFM2 ITPK1 TMEM88 FOCAD CHIC2 CCDC34 ZNHIT2 CHM CRACR2A FXYD1 BCR TTYH1 CNOT4 UNC13A SLC1A5 CADM4 ST8SIA1 TNIK NLRC3 NLRP12 PARP11 SMURF2 TMEM68 SLC29A4 FOXJ2 TAP1 CEP128 ANKRD50 FREM1 UBR7 OSTM1 KLHL29 RASGEF1C WDR64 TRIM21 HINT3 CDK6 PPT2 RERG PLEK2 CPEB4 ADGRD1 SNRNP25 CRACR2B SLC11A1 PSMB7 MID2 CCDC69 WDR46 CHAC2 GCKR CPXM1 ATOH1 ARK2N MCUB GLRX5 EMP2 MUSK KIRREL1 DNAJC7 TSPAN7 SERPINH1 ZNF341 GTF2E1 CSDC2 NFATC2 RPS6KA1 HIPK1 MYSM1 TM6SF1 MUC2 TCAF1 ACOT11 NCSTN BMP4 MRC1 KRAS SLC1A3 MTERF2 HAMP ZNF521 LGALS14 LTF CBR4 ZNF385A RASEF RAPH1 IFT122 RNF126 NFIX STAG2 UPF2 DDAH1 ARMCX3 ELAPOR1 KCNG4 MYADM G6PD SIGLEC1 ENSA GPR174 SIKE1 STK24 DAND5 RNF225 PSME4 CD163 DSG3 TALDO1 ZNF512B MED6 PLVAP ADAMTS8 FKBP10 LRRC18 EHD3 LIMS1 IFI44 BPI C8A ALOXE3 GLRX3 STARD10 CTSO SLC15A2 TSC22D1 VPS37D

Column: pone.0247076.s003.xlsx-Gene_Symbol_and_Synonyms-Unnamed_3
Genes (1136): ELF1 HOOK3 CLIC1 CBLC MAX FAM111A BFSP1 HK1 MXI1 PALS1 G6PC1 EPHB1 DIPK1C MEX3D MARCHF6 COMTD1 NDUFB5 GTF2H5 ARPC4 LAMP5 ARL6 GPR34 CNR1 DIP2C HTR3B EMP2 MBL2 GPBAR1 GPAT4 LTBP3 ACSL1 F8 CBS FETUB DIAPH1 LARGE1 CDHR5 ADGRA1 IGFBP3 IGF2BP2 HS3ST5 ABCA1 MPEG1 DNAH8 MS4A4A FHL2 SEPTIN9 ANGPTL6 ITPR3 SH3D19 F2RL2 CTDSPL2 FAAH NUCLEOLIN ATP6V1C1 DIPK1A L1CAM HES6 UTY JMY CACNA2D4 MCUB FBXL14 EGFLAM MAP7 MLXIPL DPF3 MAP3K4 MTSS1 MAPDA FBXO28 DCHS2 MOCOS MYO19 N4BP2 GRAMD2B HMGB1 KCNC2 ARPP19 BRK1 AHCYL1 E2F4 KCNIP1 BCL6 ABR FBLN1 FAM120A C1QL2 KIF18A KCNK4 CD276 HOXA7 GCDH ACSL6 KCNK12 NBL1 KCTD15 ADCYAP1 CERK FMN1 NDE1 HIGD1A ERI2 ESRRB FOXN2 CCL4L1 FGFR1 HTR1E HGFAC FAM135B CLEC3A DDA1 HMBOX1 ADAMTS5 LAMA2 FOXJ2 JMJD8 AP3S1 ECM2 APCDD1 EML6 ABTB3 AGAP2 ASCL5 BSPRY CPSF3 ARF6 CIAO2B MSI1 CXCR1 CKLF MBTD1 GTPBP2 NDUFB7 ANKMY2 COMMD10 LRRC17 ABHD5 DSCAML1 HNRNPUL1 CXCL10 B3GAT1 COL21A1 ELOB CCR8 LTK CCNG2 CCNT2 KHDRBS3 GPR61 FBLN2 GRXCR2 CPNE8 COL8A1 BIVM FZR1 DNAJB2 DOCK9 CCL11 H3-7 GPR174 LYPD1 CBLN2 AMFR GPR151 CEBPZ CSMD1 C8A FBXW7 CNN2 CCND3 KCNK2 ITM2C AKIRIN2 MUSK AP3S2 CCL20 COX5B EIF3H BAAT DNAJC24 CD163 ENDOV ANKRD50 HRAS KLF18 MEF2D GAB3 HDGF MAPKAPK3 APOH GBGT1 ITPRIP CREB5 MXRA8 MTFP1 BMAL2 INTS4 GLRA3 ANKRD63 LIMA1 INSC MYL2 SACK1G MYADM GHITM KLF16 FAM53C LPL HID1 ARR3 COL6A2 GAS7 CDH8 IL34 FGF9 ANKRD1 CMPK1 IAPP COMMD9 KCNK7 MAP2 LGALS4 HMGA1 HAGHL MOK CBX4 CREB1 KCNA3 CPZ CD248 MACF1 EEF1D CDCA7 GPR26 MYADML2 HSPA2 AEBP2 FCGR2A BAZ2B COX5A FOXC1 AIG1 E2F2 CD99 DMXL1 EPHB3 LONRF3 CEBPZOS FABP6 GID8 LMF2 CD164 AP3B1 DAG1 EIF4G1 GRIN3A ADGRA3 KLHDC1 CAMKMT GREM2 GRHL2 KDM1B MYPN GRIA3 GGCX CLPB CSRNP3 KLHL12 ATP5MC2 HDAC7 HDAC3 KIAA1549 CHST15 FOXI1 CCNB2 GID4 HSD17B7 IL1R2 APOBEC1 GRB14 ADRA2C CLOCK LAMP1 CSK DLST KIF9 FANCA DSG3 GCKR KCNA10 HSD17B10 GXYLT1 CNNM1 BPI LLGL1 COLEC12 IKZF5 FGD6 FBN1 GRIA1 ADAMTS2 ALOXE3 HTR1B EIF4EBP1 MARCHF2 ATAD3A KCNIP4 DRC8 MDGA2 DYNLT3 HINT3 KCNMB4 KCNJ15 C1QB FUT4 CPSF7 IFI44 CCNE2 DAB2 MSH2 IFITM1 COXFA4 CST3 LRRC51 MFAP3 DDHD1 ELMO1 LGR5 CDK2AP1 COA7 GRK1 CHCHD5 EGR2 BHLHE23 GPR149 ANXA2 NCKIPSD ACP4 CLDN8 KRT8 AKAP7 DGKG NHSL3 LRP4 ITIH3 ENPP2 GSDME DENND1B HNMT ICAM1 KIRREL3 ALX3 MAPK14 CDH2 GAN APBA1 CFAP58 HGF CD200 NAAA ACYP2 KLHL29 AANAT KCNC4 C2CD4C CASP3 AP1AR ISL2 LONRF1 MED13L JDP2 BRD3 EZH1 INAFM2 NASP SEPTIN8 CHST3 KCTD1 KCNAB2 CCPG1 DYNC1I2 FITM1 MTCL1 GJA3 CHMP6 ATP5F1E COX7B AMPD1 MBNL1 AXIN1 ENPP7 CNTF CLEC16A FOXJ3 EMP1 LIX1L HADHB SEPTIN12 CXCL8 GALNT3 CFL1 GJD2 MBD5 MAF1 KIFAP3 CCDC71 DPYSL2 C2CD4A KDM7A TAFA1 HTRA3 KCND2 AMHR2 EFNA5 LHFPL2 NAALADL2 HTR1F GIMAP8 EEIG2 GRIK2 ERBB4 CCDC30 LHFPL4 ABCG4 MYH6 ATP5F1A ERICH2 KCNIP2 DLK1 CSNK1D ITPK1 EFEMP1 CTXN1 CCDC34 COBLL1 CCKAR ETV6 GJB1 CARMIL2 AP1M2 KLHL11 GIMAP5 A3GALT2 DYNC2H1 CIAO2A ADAM12 KIRREL1 CDHR1 FGD3 FGL1 CHM GUCY1A2 HIPK1 FADS6 HCAR2 HBE1 CCNK CCNDBP1 GNG5 MCOLN3 GOLGA7B ATF4 NDUFS1 LACTB2 KPNA2 CHRNA9 CHST1 MXRA7 ANKS6 MUTYH ANO2 LSM5 DENND4A DPY19L4 GABRR1 GOLGA7 MRC1 ACYP1 CPNE3 MARF1 LIFR GPR139 LRTM2 KLHDC3 GDF6 MYOC MSL2 IFIT1 NCOA7 ARRDC3 CAPZA2 MAP3K7CL GNAQ ADAM23 KLF17 DCUN1D2 AQP1 EFEMP2 AIP NAA15 FAM163B BHLHE40 GRAMD2A ATP11A EPS8L2 CERT1 CISH ELFN1 ARL8B FGFRL1 ALDH1A1 KRTCAP3 AREL1 MMP23B CTNND1 ARL4A EPC1 CNTN1 ACTR3 IL1RAPL1 AXIN2 GABRG3 ITGA7 CXCR3 HMBS ACTA1 BTF3 FGF6 EPGN FCHSD2 CRISP2 APP MTA2 GOLM1 MID1IP1 GEMIN5 MYBL1 CRYBB3 GPR31 CLVS1 CALHM5 CENPX LARGE2 HOMER1 KIF2C GSC2 FOXD4L1 FAM107A GIT2 DDX18 ARHGAP26 LYRM2 ABCD2 ELFN2 MRPL14 FBXO40 CTDSP1 NCAPH2 AHNAK CDKN3 AJM1 MEDAG ANO9 ADGRD1 NCKAP5 NCOA2 MAP3K12 DNAI1 FARP1 FIGNL2 IRF2 ERAP1 EFCAB14 LRRC9 GPSM2 ARMC6 FBXL3 FUNDC1 HMCN1 DHRS13 GPR68 AP1S3 MYL12A ITIH6 MTLN WDHD1 CALML4 ARHGAP20 CCNY ITGA2 IKZF4 DNAJC13 KCNV2 ANKRD34A TTN CYCS DXO AKR1D1 ITM2A MBOAT2 ALDH6A1 FASTKD5 CD59 GJC1 LCT ANOS1 MRPL58 CCND1 BAIAP2L1 LRRTM4 ANKUB1 KLF7 HCN3 GNG4 AMOTL2 KY FILIP1 ELL BCL2L1 NCSTN CPEB4 GFAP KIF5C CORO1C DENND2A JAG1 CASTOR1 KIAA1328 CDC25B FAM89A ARSB CRACD FPR1 CCP110 COX14 EGLN1 GHRHR DNAJA4 ERMP1 ACVR1B IGFBP4 GPR65 KCNJ8 ABCC4 HSDL1 DEDD2 MCMDC2 C1QA DDX43 CHN1 CHL1 EN1 CBR1 CDC37 CCDC125 GNAZ AIF1 DONSON AFF3 GUK1 LPCAT1 GJD4 COX6C ARHGEF26 CACNG2 MATCAP1 MGAT4B LRRC49 DDX5 LPIN2 ASCL4 CNOT9 MTCH1 HOXA4 DNAJC7 GPRC5D DDRGK1 GREM1 CCN1 DOCK2 ADAMTS15 B3GNT3 ELOF1 COX7A2 MVB12B IL24 ACSF3 MIX23 TMT1A FAIM2 MYOM3 CERS1 ERC1 LSM14B CDK17 GPR135 ACVR1C CRTAM ENTREP2 MARCHF9 HDGFL3 NCBP1 MCF2L ADCY9 EDC3 CAMK1G GIMAP4 DHX15 BCL7B ATG2B LAMA3 KBTBD13 IFT122 MAL ASF1B IRX6 MAPK8 IQCK ELL2 KCNIP3 CEL GRM6 CSF3R EEF1AKMT3 GRHPR CFAP36 KLF15 MBD4 CADPS2 ELP3 GPT BCL11B ITPRID2 CD38 ATP6V0C COL4A6 LANCL3 BRD4 GALNT5 HAND1 KCNS2 GALNT10 MR1 EML4 DMRTA1 ECM1 INHBC GFRA1 CA1 IGFBP7 KCNK15 GSK3B ERN1 GGT7 SEPTIN7 EYA4 CSNK2B AP3B2 KCNH7 EIF2AK4 FOXI2 IFT43 IGFBP1 CORT CDH22 GNAI2 CCR6 FUBP3 CASK FIG4 DENND10 KCNA7 ARAP1 HACD3 ADAP1 HARBI1 AKT1 LIMD1 CA4 KIF5A C3 CDH18 HABP4 FXYD1 CACNG7 DDX41 MLLT6 NCAM2 LMOD3 CPNE9 AQP11 CDH20 FCER1G ANK2 LRRC10B MYO1D CDH7 HIP1R FGF13 ANPEP ADAMTS20 IER3IP1 CD274 CFAP20 KCNH4 DCSTAMP FAHD2A DNAJB5 AKT2 LRRC74A CNMD CHD4 ABI2 KCNAB3 HINT1 CHORDC1 CAAP1 LYZ CDK5RAP2 ELK3 LACTBL1 CLVS2 GUCA1A EFCC1 KCNA2 CYTH3 CPQ GAB1 ADK LEAP2 KLHL28 EPHA6 ACTN4 FABP2 LRIT2 LFNG AVPR2 CDK20 ANKIB1 INSM2 DYNC1H1 CYTL1 BTF3L4 GRM7 DIPK1B ANKDD1A ARHGAP9 CALCB NADSYN1 ABI3BP APOA2 AMZ2 DCAF1 COL25A1 KLHL10 GPR55 CRX FSCB HES2 CDH12 CHST8 CEP128 GBA3 E2F3 CD3E FAM180A MAF DUSP26 CFAP184 ATAD2 ATXN7L1 KCNJ6 CILK1 ILK ELAVL2 EFHD1 EPS8 MINDY4B JUND CCDC9B DENND3 ANTXR2 HTD2 BICD2 GPR119 LURAP1L HYAL2 ATP9A CCDC170 FH ARL4C IGSF3 DOK7 CCDC81 GJD3 ARHGAP8 ALDH18A1 ALYREF MUC2 CRACR2A EIF3E NALF1 ASB11 BTBD1 CST7 GNA13 GMEB1 SEPTIN11 ISYNA1 IGSF9B AIPL1 ITGB1 LSAMP IFIT2 JPT1 CACNA2D3 IER5L ECHDC1 SEPTIN10 KCNA5 CDKAL1 HAMP LHX3 MICOS10 DYNC1I1 GPR180 IKBIP KCNK16 ANXA11 FAM237A C1QC KMT2A CLDN20 ATRNL1 HMCN2 CPXM2 HCST ANKS1A ASS1 ARHGEF25 CTBP1 INPP5A MALRD1 ARHGEF1 CDR2 IRF2BP2 CCDC102A LIM2 CHST13 KCNJ10 ATP11B DTX1 BDKRB2 MRPL21 CHTOP GNA12 MBP HNRNPLL ADORA1 CACNG5 CTSH MPRIP HYKK CSNK1G2 IMPA1 MYH11 CARMIL1 EIF4ENIF1 LRRC14 CDKL5 HNRNPA3 COG5 DNM1L ABT1 AMPD3 APTX G6PC2 CNIH2 CDYL2 BNC1 FAM81B CAPN14 HPGD CPLX1 CPLANE2 ARHGAP6 GJA5 ADAMTS7 DIO3 CUL7 FUT7 ARRB2 BET1L ARID1B DRD5 GJA9 KANK3 GPR20 BDH1 COLEC10 ELAPOR1 MRPS2 CPXM1 ALG11 EFNB2 BPTF COX7A1 CHRM3 CIART ACACA ERI1 ASB15 FSD2 ENTPD7 HRH1 CRB2 KIF5B CALD1 GTSF1 LPAR2 GABRB2 LMO3 LIMS1 MRPL49 CUL3 DGKQ FLNB BFAR ANO4 ATE1 MYCBP CDH16 NACC2 ENO2 ITPRID1 LMNA BCL11A LAMB3 DDIT4L GIMAP7 CCDC187 MSL3 CENPS CCDC66 HS3ST1 NDUFA13 GPATCH2L GATA2 ATP5MK CCDC88A FAM181B KCTD5 NDP FBP1 EIF5AL1 CASKIN2 ACY3 GOT1 GRIA2 CNTD1 GNA15 IL1B FAM110A FEM1A GSPT1 KAZN MPHOSPH9 IFI30 ATP6V1A AXL DCTN6 CASP6 BTBD17 HS3ST6 ERG28 BRAF GRIK3 FRS2 KCNQ4 MAPK8IP1 ADAMTS14 GPR21 MME CIBAR2 MSRB1 GPANK1 G6PD LRRC3 DDAH1 ABL1 MT-ND4L CHP1 GNG12 ADGRB2 CD58 LEPROT GPX2 ECHDC3 MANEAL CSH2 ANTXR1 CTXN2 FGB KCNMA1 LOXL1 ACTR2 GATD3 KLRD1 COX7A2L ADAM11 DNAAF5 DRD1 MAP3K20 ATP8B2 FOXO3 IL17RA DDX39A KLHL33 GPRC5C ABHD1 LGR6 HDAC2 HCAR1 MAP4K1 CHRNA1 BCL3 MLKL MTARC2 MYT1L CKMT2 MGAT5B MAP4K4 KLHL27 GPR155 AQP4

Column: pone.0247076.s003.xlsx-Venny-Unnamed_1
Genes (108): IMPA1 ABHD1 CCPG1 CD38 XIAP CIDEB MTERF2 TSC22D1 NLRC3 CD200 PTRHD1 ABAT ABCB11 PTP4A2 ARL8A OCLN CCT3 RGS2 HCAR2 SLC47A1 CNOT9 URM1 OXLD1 CD274 RAB27A RNF186 SLC38A4 CRACD SMURF2 RABGEF1 NT5E C2CD4A DTWD1 ERC2 SLC9B2 TMEM184C ANKRD33B MR1 ACOX3 SMOX SLC5A3 SLC15A1 CERS3 RILPL2 TPD52L2 PIPOX HAMP TNIK RAB15 FXYD1 ACE ACOT7 VPS37D HDAC10 CDHR5 SAMHD1 PSME4 KLB IL24 HARBI1 LRRC1 PDE3B PCK2 GUCY2C GPRC6A H1-0 PUS3 PLA2G15 FMN1 CUTC AQP11 DGKZ CA4 MPP1 TAF3 AKAP7 CCDC149 SLC35A4 SLC41A2 SV2A SLC5A7 WDR74 ELF2 SNRNP25 GCKR FAM111A HRAS UBL3 KLRD1 FOXA3 WDCP MME TMEFF1 TMCC1 CCT5 CADM4 TC2N POMGNT1 CRACR2A PEDS1 MXI1 CXCR1 GDF5 CELF3 EEPD1 EEIG2 FER1L6 SLC29A1

Column: pone.0247076.s003.xlsx-Venny-Unnamed_8
Genes (404): ACVR1B EIF3I RPL13A DENND1B LPL CFP LCAT CXADR ATP11C MFSD2A DDX49 DOHH RPS3 NR4A1 RANBP10 TRMT61B RGS16 DDX24 SEPTIN6 ABI3BP FXR2 HYAL2 PDE4D BTF3L4 SLC11A2 TOLLIP PDK2 GRWD1 RSPO3 PNOC RPSA RPS13 NUDT19 HES1 RBMS1 NHP2 MLPH NPPC RBP4 CCL11 UCK2 BCL11A PNP KLF17 RPL6 SYPL2 DPYD CPXM1 VSIR RPL26 POLE4 PRSS1 POP1 COA8 RAB17 MMP28 CAPN14 RPL17 RPL14 DSG3 SLC51A PPP2R2C SLC6A6 CNN2 RPL21 RPL10 WAPL SNRK SULT1A1 INPPL1 CXCL14 CHD9 ITGB4 C1QBP UNKL HMCN1 SERPINA9 HS3ST6 PVR CPEB4 ELAPOR2 MAT1A GPRC5C RPL36 ACOX1 LIFR PDE4A IL11 SEPHS2 PATL1 IGFLR1 CPEB3 RPL3 RPS20 AKR1D1 TK2 LAMB3 DOK2 ANTXR2 ANO9 GJB4 TXNRD3 SEMA4A RBP7 AHCY RPF1 CHIC2 DYRK3 FILIP1 UBA52 UQCR10 CDC20 CERT1 RPL39 INPP4B NDRG1 FNIP1 SLC39A10 PYCR1 HIC1 NMU ABCG5 TRPM6 SACK1H CCDC88C APOBEC1 CTCF TSKU PDYN SLCO2A1 FIG4 EXOC6 RPS26 CEBPZ RASGRF2 NOP9 NCOA2 SRMS GDF6 SORT1 CLOCK RFX1 WFDC1 PIBF1 TMPRSS2 QPCT PPRC1 GRM6 SLAMF9 ZNF512B GNB1 SOX6 DACT3 IGFBP5 GIMAP4 EMP2 SOX5 FGL1 SLC26A5 RPL13 TRIM39 WDR18 AOC3 MAGI1 MYO1D BPNT1 INHBA SP3 SPP1 MMP20 RPE TRIM66 RPL29 PTS CHST2 KDM3B CIAPIN1 CCDC125 SLC11A1 LLGL2 SRSF6 FCF1 CCDC86 EEF1D YBX1 HAS2 PHACTR3 LPGAT1 NOL10 DKC1 NBEAL2 CCN4 IFT56 EGR2 PLEKHF2 ESD NRDC PLPP2 CZIB ABCA2 UTP14C MTIF2 NAV1 SERBP1 CSF3R TCF25 NHERF2 TLK2 KLHL4 PAQR6 FGD6 CCT4 MACROH2A2 RASA3 AASS LRRC18 IDO2 CYSLTR1 PERP ADAM23 USP15 RPS16 PDCD2L KTI12 RPS27 CLIC5 IKZF4 NOP16 SGMS2 VAMP5 UBTD2 BDKRB2 NPR1 SEMA7A MAK16 MT3 TGM2 VWF DZIP1 EFNA5 JAG2 ZBTB10 GDF11 LAMP2 ATP10D GCOM1 CFHR1 CXCL8 SKIL RPL38 GPR68 CD58 PTPN11 EGR3 EML1 MGAT5 AFF4 CILP NT5DC2 ZBTB7A RNF223 DNM1L AQP1 RPS23 CALCB RBM47 KDSR LTF ARRB1 CHRM1 LAMC1 RPL22L1 ZNF827 MRPL12 ZNF593 PRDM1 ATP6V0A2 RPL22 TGFBR2 EIF3H OAT VAV3 IRS2 ARHGEF1 SHE SEMA4B NFKB1 CD163 RPS11 GNAQ EFEMP2 DAZAP2 LFNG ELP2 ATL1 IGSF3 PRRG1 LTB4R PXN RIMS2 ADCYAP1 CARS1 SPDEF ATP11B RNF148 KPNA3 CHRM3 CD59 RGCC GCAT FSTL3 PAICS GAB1 MSRB2 LHPP PEAR1 DDX56 SLC9A3 GREM1 SDCBP GRTP1 ZHX1 STX2 VANGL2 SDAD1 NOP53 FBXL3 SLC12A4 ZDHHC1 RASGRP3 APOC1 GTSF1 TNFRSF12A MFF IP6K2 NFIX POLD3 RPS15A SLC24A3 ID1 TNF KLF11 RPL5 SULT6B1 KCNK1 SLC20A1 GBA2 STAB1 ITSN2 DYNLT2B CREB5 BHLHE40 CCL2 PRODH ARHGAP35 TNFRSF6B RPLP0 MPHOSPH9 SMYD1 BMS1 BLK PTP4A3 NACC1 RPS6 TMEM43 AFAP1L2 MAP7D3 AIMP1 SEC14L1 NAT10 RPL23A ARHGEF19 PLAC8L1 CCND2 SLC25A25 SERPINE1 FETUB SLC15A2 MEDAG MYT1 RPS3A TRIM24 HSPA2 YY1 CHRD TFPT SYTL1 RPS28 GNA15 INHBB SCN8A RPS19 BAIAP2L1 FOXO3 KRT8 RPL4 CRCP RPL18 STARD10 TUFT1 RFTN1 SOCS3 SH2D3C SELE

Column: pone.0247076.s003.xlsx-Venny-Unnamed_15
Genes (87): NAPRT EIF6 TRIM35 GNG10 FPR1 RPS12 NPPC SEC61B TARS3 CCP110 BCR PSMB7 RPL24 F2R SCG2 RASEF ALOXE3 CANT1 LTB4R2 SNX16 WTIP CBX4 RECK TMEM135 USP46 ASTN1 RPL31 DDX54 FBP1 GTF3A GPR143 ADI1 ZNHIT3 RPS18 LPIN2 CBS PPP1R14A TNIP1 NTNG2 GJD3 BAAT TTLL10 ACVR1C BPI TBL3 STK24 ZHX3 ITPRID1 IL1B SLC12A8 CSNK1G2 DUSP5 PHLPP1 PENK AMOTL2 HVCN1 EEIG2 CCKAR SPRY4 FAM110C ENGASE KRT18 VMP1 AIMP2 POLR1B DDHD1 RPLP2 RPL37 LSM14A MMP25 PSME3IP1 TMEM39A RPLP1 NLRP2 MRC1 IQCJ-SCHIP1 MMP9 CDCA7 CCN1 TBX1 REG1A KRT17 MUC2 NPB GPR84 FBL SLK

Column: pone.0247076.s003.xlsx-Venny-Unnamed_23
Genes (97): CPN1 POLR1G ACTR5 F8 LIMA1 LGR5 G6PD CRACR2B ITPK1 SNED1 FKBP10 MYRIP PARP14 STXBP5L RNASEH2C RRS1 TSPAN10 HINT3 NLRC3 PLA2G12A EGFL7 ABI2 RNF5 LMX1B DNAJC24 SEC24C HIVEP3 TM7SF2 AGAP3 PCNX4 HPGD CYP27A1 UPF2 C1QTNF5 PLEKHG4 SYTL4 POLR2B MINK1 JPT1 TNNT2 HIPK1 RTKN MBOAT2 FYCO1 LMAN1 ARL13A BMP1 ELL2 DPYSL5 BMI1 KIFC3 EEF1AKMT4 RHBDD2 TAPBPL TRIM25 STX19 SEPTIN11 SLC45A3 BCO2 YJU2B FBXW7 FBLN1 AIF1L CSDC2 RETREG3 ACP4 MCUB C1QTNF2 MEMO1 TRPM4 PTN MXRA8 ANPEP PLPP1 SEPTIN5 IAH1 SLC25A47 POLR1A NOS1 CCND1 NKX2-3 PDZD2 UQCRH DPP6 NCAM2 EHD3 NEURL3 NLRP12 SOCS5 CD248 GPR155 CNTLN ELOB CEBPZOS MBL2 UBE2K HDHD2
